Source: Rummagene, which extracts columns of genes from supplementary tables. Genes are given as human symbols even where the study used another organism, and not in the table's order.

Genes (6): DMD FTH1 KIDINS220 KIF11 SMARCA2 SPTBN2
Column: 41525_2025_538_MOESM1_ESM.pdf-1-Gene_Cytoband

Genes (10): CLN6 DMD FBXO11 FGF14 IARS1 IQSEC2 MCAT MECOM NEB SETD1A
Column: 41525_2025_538_MOESM1_ESM.pdf-2-Unnamed_3

Genes (13): ABCD1 AFF4 CACNA1A COG5 CYFIP2 DMD MFN2 NDUFAF6 NR5A1 PAFAH1B1 PCDH19 PRKACA SON
Column: 41525_2025_538_MOESM1_ESM.pdf-3-Unnamed_3

Genes (10): CTNNB1 DMD ERCC8 FA2H FKTN GLS KPNA3 MAN1B1 TSC1 TTN
Column: 41525_2025_538_MOESM1_ESM.pdf-4-Unnamed_3

Genes (9): ACTA1 CACNA1A COL6A1 DMD GLUL MYH7 NOTCH2NLC NSF STAG2
Column: 41525_2025_538_MOESM1_ESM.pdf-5-COL6A1

Genes (14): ATP1A3 BCL11A CANT1 COL6A1 DDX3X DNAJC3 IRF2BPL LEMD2 MECP2 MFN2 MTM1 PRPS1 RBM10 RYR1
Column: 41525_2025_538_MOESM1_ESM.pdf-6-Unnamed_3

Genes (8): COL6A1 FKTN L2HGDH NARS1 NPHP3 SIX1 SPTAN1 ZFX
Column: 41525_2025_538_MOESM1_ESM.pdf-7-Unnamed_3

Genes (9): CLCN3 CNOT3 EIF2B2 GMPPB IL10RA LMX1B POMGNT2 SLC16A2 TTN
Column: 41525_2025_538_MOESM1_ESM.pdf-8-Unnamed_3

Genes (15): ACTL6B ALG3 CTNNB1 CYP27A1 DMPK GNE HSD17B10 KDM5C KMT2A LAMA1 MT-ND3 MTM1 NR5A1 PHEX RLIM
Column: 41525_2025_538_MOESM1_ESM.pdf-9-IL10RA

Genes (13): ATL1 CASK DMPK HUWE1 JAK1 KMT2B MT-ND5 NSD1 PACS2 PITX3 RYR1 SPAST SPTAN1
Column: 41525_2025_538_MOESM1_ESM.pdf-10-CYP27A1

Genes (13): ASXL3 BRCA2 CHRNA2 DMD HUWE1 MT-ATP6 MYH7 PIGN RPGR SETD1A SPAST SPEN TUBB3
Column: 41525_2025_538_MOESM1_ESM.pdf-11-Unnamed_3

Genes (13): AFG2A BRAF BRAT1 DMD FOXG1 HDAC3 LAMA2 MAP2K1 MT-ND3 POGZ PTEN TTN WDR26
Column: 41525_2025_538_MOESM1_ESM.pdf-12-Unnamed_3

Genes (11): ACTA1 ADSS1 CAPN3 COL4A2 DMD GFPT1 IL36RN NF1 PURA RIT1 SPTBN4
Column: 41525_2025_538_MOESM1_ESM.pdf-13-IL36RN

Genes (14): ATOH7 DMD DMPK MT-ND1 NF1 NR5A1 NRAS PRPS1 SPAST STXBP1 TCF4 TFAP2A TUBA1A ZEB2
Column: 41525_2025_538_MOESM1_ESM.pdf-14-KMT5B

Genes (13): ARID1B CUX1 DLG4 DMPK KMT2A MECP2 MTOR NUS1 PTPN11 RORA RYR1 SLC12A3 SMCHD1
Column: 41525_2025_538_MOESM1_ESM.pdf-15-TSC2

Genes (9): ACTG1 DNM1 EHMT1 HDAC8 LMX1B MBD5 STXBP1 SYNGAP1 UBTF
Column: 41525_2025_538_MOESM1_ESM.pdf-16-DMPK

Genes (10): CACNA1A CAV3 CNOT3 DMPK KIF1A KMT2D KPNA3 MECP2 MICU1 MTOR
Column: 41525_2025_538_MOESM1_ESM.pdf-17-AGO1

Genes (12): CDK8 DMPK GMPPB HNRNPA2B1 JARID2 KAT6B NAA15 NEU1 PIK3CA SLC12A3 SPTAN1 TSC2
Column: 41525_2025_538_MOESM1_ESM.pdf-18-Unnamed_3

Genes (12): AHDC1 DMPK DYSF KDM1A KMT2E NUS1 RPS6KA3 RUNX2 SPAST SPEN STIM1 VPS13B
Column: 41525_2025_538_MOESM1_ESM.pdf-19-Unnamed_3

Genes (11): ATP1A3 CASK CTCF DMD EP300 GLI2 GLUL KMT2A MECP2 NFIA TSC2
Column: 41525_2025_538_MOESM1_ESM.pdf-20-17q11_2

Genes (16): ADNP ARID1B ATL1 ATP7A BICD2 DMD EP300 GRIN2B LMX1B MBD5 MECP2 MYH7 NDP NF1 SHANK3 SPTAN1
Column: 41525_2025_538_MOESM1_ESM.pdf-21-CAMTA1

Genes (8): ATRX KDM6B LMX1B PPM1D SCN2A SLC6A1 TLK2 USP9X
Column: 41525_2025_538_MOESM1_ESM.pdf-22-COL6A1

Genes (13): ADNP ARCN1 CEP290 CYFIP2 KAT6A KDM6A LGI1 MAP2K2 MECP2 MTOR PRPS1 RHO TRIO
Column: 41525_2025_538_MOESM1_ESM.pdf-23-22q11_23q13_31

Genes (10): ASXL3 ATRX KMT2C RNF213 SMAD4 SPAST SREBF1 TLK2 TUBA1A WRN
Column: 41525_2025_538_MOESM1_ESM.pdf-24-SREBF1

Genes (11): CLCN5 CUL4B DMD DMPK FGFR2 NEB PTPN11 RNF213 RUNX1 SMS TRPM3
Column: 41525_2025_538_MOESM1_ESM.pdf-25-Unnamed_3

Genes (10): BRAF CRYBB2 CTNNB1 DMD DYRK1A KMT2D MECP2 MTOR PLP1 SMN1
Column: 41525_2025_538_MOESM1_ESM.pdf-26-RNU2-2P

Genes (13): AHDC1 CEP290 CPLANE1 DDX3X DMD FOXC1 GDAP1 MECP2 MYH7 SLC12A3 TLK2 WDR45 ZEB2
Column: 41525_2025_538_MOESM1_ESM.pdf-27-Unnamed_3

Genes (9): BICD2 CAPN3 DMD OFD1 PDCD10 PURA RARB SCN8A TPM2
Column: 41525_2025_538_MOESM1_ESM.pdf-28-Unnamed_3

Genes (14): ATL1 CACNA1A CDC42 DDX3X DYSF MECP2 NCKAP1 NOTCH2NLC OTX2 PAX3 PHIP POGZ PRPF31 TBR1
Column: 41525_2025_538_MOESM1_ESM.pdf-29-Unnamed_3

Genes (11): CEP290 COG5 DMD FOXL2 KIF11 PHIP POMGNT1 PRDX3 PTPN11 SMN1 TFE3
Column: 41525_2025_538_MOESM1_ESM.pdf-30-Unnamed_3

Genes (7): AGO1 ASXL3 CAMK2D NR2F1 PTPN11 SMN1 TSC2
Column: 41525_2025_538_MOESM1_ESM.pdf-31-SMN1

Genes (9): AHDC1 DMPK DNMT3A MECP2 NOP56 PTPN11 RPGR SMN1 ZEB2
Column: 41525_2025_538_MOESM1_ESM.pdf-32-Unnamed_3

Genes (13): ACTG2 COL4A5 DNASE1L3 LAMA5 LZTR1 MNX1 NF1 NPHP3 NUP107 PAX6 PHEX RIT1 TTN
Column: 41525_2025_538_MOESM1_ESM.pdf-33-Unnamed_3

Genes (9): EYA1 GLS KIT KMT2D MNX1 MPZL2 RET RNF213 SSBP1
Column: 41525_2025_538_MOESM1_ESM.pdf-34-16q23_2q24_3

Genes (6): EHMT1 HNRNPC KAT6A PCYT2 RNF213 WDR45
Column: 41525_2025_538_MOESM1_ESM.pdf-35-RNF213

Genes (18): COL6A1 CREBBP DMPK DYRK1A FHL1 GALC GLUL GNAS HNRNPK KIF1A MICU1 RARB SCN8A SLC16A2 TUBB2A UBE3A VPS13B WAC
Column: 41525_2025_538_MOESM1_ESM.pdf-36-Unnamed_3

Genes (15): ACTB ANKRD11 CACNA1A COL6A2 CREBBP DMD DMPK ITPR1 MTM1 NF1 PANK2 PHEX RYR1 TSC2 UNC13D
Column: 41525_2025_538_MOESM1_ESM.pdf-37-Unnamed_3

Genes (15): ADA2 ADH5 ALDH2 ARID1B ATP1A3 CTNNB1 DYNC1H1 ERCC2 FBN1 NSF POGZ PQBP1 SMAD3 SMN1 UNC13D
Column: 41525_2025_538_MOESM1_ESM.pdf-38-Unnamed_3

Genes (13): ANO5 COQ8B DMD GLB1 GRIN2A KCNMA1 LDLR MVK MYH9 PAX3 SETD5 TTN ZEB2
Column: 41525_2025_538_MOESM1_ESM.pdf-39-Unnamed_3

Genes (15): BICD2 CHD3 COL4A4 CTNNB1 CYP7B1 FBN1 JAK2 KMT2D NAA10 NUS1 PIGN RAC1 ROBO1 SATB2 ZC4H2
Column: 41525_2025_538_MOESM1_ESM.pdf-40-Unnamed_3

Genes (11): DEAF1 FOXG1 GRIN2B MORC2 MSTO1 NIPBL NTRK2 NUS1 PDHA1 SMN1 WDR45
Column: 41525_2025_538_MOESM1_ESM.pdf-41-Unnamed_3

Genes (12): ARMC5 AUTS2 C3 CHD7 CHRNG COL6A2 CUL4B NUP107 PMP22 PTEN SLC16A2 SRSF1
Column: 41525_2025_538_MOESM1_ESM.pdf-42-Unnamed_3

Genes (16): ATN1 CHST14 DMD FOSL2 GJA1 KCND2 KRT16 MAGEL2 MECP2 MFN2 MT-ATP6 PDCD10 RUNX2 RYR1 TGFBR1 TTN
Column: 41525_2025_538_MOESM1_ESM.pdf-43-Unnamed_3

Genes (15): BRCA1 BRCA2 DSC2 DSG2 FLNC KCNQ1 LDLR MYH7 MYL3 PALB2 PCSK9 PMS2 RYR1 TNNT2 TTN
Column: 41525_2025_538_MOESM1_ESM.pdf-46-Gene

Genes (15): BRCA1 BRCA2 ENG KCNH2 LDLR MYBPC3 MYH7 MYL3 PALB2 PCSK9 PMS2 RYR1 TNNT2 TTN VHL
Column: 41525_2025_538_MOESM1_ESM.pdf-47-FLNC

Genes (14): APC BRCA1 BRCA2 KCNQ1 LDLR MSH6 MYBPC3 MYH7 PALB2 PCSK9 RET RYR2 SCN5A SDHB
Column: 41525_2025_538_MOESM1_ESM.pdf-48-MYBPC3

Genes (24): ADNP ALG1 C3 CLN6 COL6A1 COQ6 CTNNB1 DMD DNM1 DYSF EHMT1 EYA1 FA2H GLUL LMX1B MT-ND1 MT-ND5 NEB NF1 PAFAH1B1 POGZ TSC1 TSC2 UNC13D
Column: 41525_2025_538_MOESM1_ESM.pdf-51-DMD

Genes (24): AFG2A CASK CHD7 COL6A2 DMD DNAJC3 EP300 FGF14 GLB1 GLS L2HGDH LMX1B MBD5 MECP2 NIPBL NOTCH2NLC NUS1 PDCD10 PHEX PRPF31 PRUNE1 PTEN VPS13B ZC4H2
Column: 41525_2025_538_MOESM1_ESM.pdf-52-CANT1

Genes (6): HMGCR LAMA2 NF1 NSD1 SNAPC4 TSHR
Column: 41525_2025_538_MOESM1_ESM.pdf-54-OTOF

Genes (5): COQ6 GFPT1 IL36RN SLC12A3 SMN1
Column: 41525_2025_538_MOESM1_ESM.pdf-55-Gene

Paper: PMC12774877
